Source: Rummagene, which extracts columns of genes from supplementary tables. Genes are given as human symbols even where the study used another organism, and not in the table's order.

Genes (21): S100A2 PTGS2 IFNA1 AREG OASL ACOX1 MMP13 FABP2 ICAM1 ACADL APOA1 FASN ACSL3 CXCL2 KCNJ13 MX1 TRPV6 LPL ACOT12 IRF7 TIMP1
Column: mmc1.docx-0-Abbreviations

Genes (12): APOB AREG CXCL2 MX1 FASN FABP2 APOA4 FABP1 MMP13 APOA1 APOA2 APOC3
Column: mmc1.docx-1-Genes

Genes (20): ACADL ACOT12 SLC9A3 ACOX1 TIMP1 RPL4 ACSL3 AQP3 ICAM1 KCNJ13 S100A2 SLC9A2 SLC27A2 LPL AQP10 OASL SLC27A4 TRPV6 IRF7 PTGS2
Column: mmc1.docx-2-FATP4

Paper: PMC13656962
